Paper: PMC11076662
Gene lists read by software from the paper's tables and supplementary files (Rummagene). Names were converted to human gene symbols, whatever the organism studied; row order is not kept.

Column: DataSheet_1.docx-0-EoE_on_IBD_FinnGen_3
Genes (19): ADGB, CAPN14, CAPN15, CLEC16A, CLEC17A, CLEC18A, EMSY, RAD50, RAD51, RAD52, RHOG, RORA, SMAD3, SMAD4, SMAD5, SOX4, SOX5, SOX6, TMEM182
